Paper: PMC9045636
Source: Rummagene, which extracts columns of genes from supplementary tables. Genes are given as human symbols even where the study used another organism, and not in the table's order.

Column: pone.0267357.s001.docx-0-Unnamed_2
Caption: to orally dose the piglets with the supplemental amino acids is described in the **S1 File**  Supplementation procedure.(DOCX)  Click here for additional data file
Genes (21): TOP2B, GLUD1, SLC38A4, SLC1A5, CTH, NAGS, GPX1, SLC38A3, GPX4, HSP90AB1, SLC1A4, GPX2, ACTB, GLS, PPIA, SDHA, GPT, SLC6A19, SLC7A8, PSMC3, GSS
